Gene lists read by software from the paper's tables and supplementary files (Rummagene). Names were converted to human gene symbols, whatever the organism studied; row order is not kept.

Genes (2384): A1CF, A2M, AAAS, AADACL2, AADACL3, AASDH, AASS, ABCA10, ABCA13, ABCA8, ABCB1, ABCB4, ABCB6, ABCB8, ABCC12, ABCC4, ABCC6, ABCC9, ABCD4, ABHD1, ABHD12B, ABHD4, ABI1, ABI2, ABLIM1, ABTB1, ACAA1, ACADM, ACADSB, ACAN, ACE, ACOT13, ACP2, ACP3, ACP6, ACSF2, ACSL5, ACSM2A, ACTG2, ACTR3B, ACVR1C, ADA, ADAM18, ADAM33, ADAMTS16, ADAMTS18, ADAMTS20, ADAMTS7, ADAP2, ADARB1, ADCK1, ADCY10, ADD2, ADD3, ADH6, AFF1, AFF2, AFMID, AGA, AGAP3, AGBL2, AGK, AGPAT1, AGPAT2, AGTPBP1, AGTRAP, AHI1, AICDA, AIF1L, AIFM1, AIPL1, AKAP10, AKAP12, AKAP13, AKIRIN1, AKR1D1, AKR1E2, ALAS2, ALB, ALDH1L1, ALDH8A1, ALKBH1, ALOX15B, ALPK1, ALPL, AMACR, AMBRA1, AMD1, AMELX, AMFR, AMMECR1, AMN1, AMOTL1, AMPD1, AMPD3, AMT, ANAPC11, ANAPC4, ANGEL2, ANGPT2, ANGPT4, ANGPTL2, ANK1, ANK2, ANK3, ANKAR, ANKHD1, ANKHD1-EIF4EBP3, ANKMY1, ANKRD10, ANKRD13A, ANKRD16, ANKRD17, ANKRD2, ANKRD23, ANKRD36, ANKRD53, ANO10, ANO4, ANP32E, ANXA13, ANXA3, AOPEP, AP1S3, AP4E1, APBB1, APC, APEX2, API5, APLF, APP, APPBP2, APTX, AQP7, ARAP1, ARAP3, ARB2A, ARF3, ARFGAP1, ARFGAP3, ARFIP2, ARHGAP10, ARHGAP12, ARHGAP27, ARHGAP39, ARHGAP5, ARHGAP6, ARHGAP8, ARHGAP9, ARHGEF7, ARID1A, ARID4B, ARL13A, ARMC1, ARMC10, ARMC8, ARPP21, ART3, ART4, ASAH1, ASB3, ASCC3, ASH2L, ASPH, ASPM, ASRGL1, ASXL1, ATF7IP, ATF7IP2, ATG10, ATG16L1, ATG4D, ATG7, ATL2, ATM, ATMIN, ATP11C, ATP13A2, ATP13A4, ATP2B4, ATP5F1C, ATP5MF, ATP6V0E2, ATP7B, ATP8A1, ATP8B4, ATP9B, ATPSCKMT, ATRNL1, ATRX, ATXN1, ATXN2, ATXN2L, ATXN3, ATXN7, ATXN7L1, AUTS2, AXIN2, B4GALNT1, B4GALT4, B4GALT6, BAALC, BACC1, BACE1, BANK1, BAX, BAZ1A, BAZ2B, BBS1, BBS5, BBX, BCAP29, BCAS1, BCAS4, BCAT1, BCCIP, BCHE, BCKDK, BCL2L11, BCL2L13, BCL2L15, BCLAF1, BCO2, BCOR, BCORL1, BEST1, BHMT2, BIN1, BIRC5, BKGD, BLNK, BLZF1, BMAL2, BMP7, BMPR2, BNC2, BOD1, BRME1, BRPF3, BRWD1, BRWD3, BSCL2, BSDC1, BSG, BTBD7, BTBD8, BTK, BTN2A2, BTN3A2, BTNL8, BTRC, C10orf90, C11orf16, C1S, C1orf141, C1orf146, C1orf54, C2, C20orf96, C21orf91, C6orf136, CABIN1, CABYR, CACHD1, CACNA1C, CACNA1E, CACNA1G, CACNG6, CAD, CADM1, CADPS, CAGE1, CALB2, CALCOCO1, CALHM4, CALM1, CALML4, CAMK2A, CAMK2G, CAMKK2, CAMLG, CAMSAP1, CANX, CAPN10, CAPN12, CAPN6, CAPRIN2, CASD1, CASP1, CASP5, CASS4, CAST, CATSPER2, CATSPERB, CATSPERE, CATSPERT, CBFA2T2, CBFA2T3, CBLB, CC2D2A, CCAR1, CCBE1, CCDC110, CCDC117, CCDC125, CCDC14, CCDC144A, CCDC146, CCDC148, CCDC25, CCDC30, CCDC39, CCDC42, CCDC50, CCDC57, CCDC7, CCDC78, CCDC80, CCDC83, CCDC88A, CCDC88B, CCL7, CCM2, CCN4, CCNB3, CCNC, CCNF, CCPG1, CCT2, CD109, CD160, CD164, CD1D, CD1E, CD200, CD22, CD244, CD274, CD28, CD300A, CD300LF, CD302, CD320, CD33, CD34, CD40LG, CD44, CD46, CD55, CD58, CD6, CD84, CD86, CD8A, CDC27, CDC42, CDC42BPA, CDC7, CDCA7L, CDH11, CDHR1, CDHR3, CDHR5, CDK1, CDK14, CDK15, CDK17, CDK20, CDK5RAP1, CDKAL1, CDS2, CDYL, CEACAM7, CELF3, CELF4, CELF6, CEMIP2, CENPA, CENPE, CENPN, CENPO, CENPT, CEP152, CEP164, CEP170, CEP250, CEP290, CEP63, CEP72, CERK, CERKL, CETP, CFAP263, CFAP95, CFAP96, CFH, CFHR3, CHCHD4, CHD1L, CHD2, CHD9, CHEK1, CHEK2, CHGA, CHIA, CHL1, CHMP2B, CHRD, CHRNB4, CHRND, CHRNG, CIAO2A, CIAO3, CIDEC, CIMIP6, CIT, CKAP2L, CKLF, CLCA4, CLCN2, CLCN6, CLDND1, CLEC1A, CLEC2D, CLEC4A, CLEC4M, CLEC7A, CLIP1, CLK1, CLK2, CLK3, CLK4, CLN3, CLNS1A, CLPB, CLVS1, CLXN, CMA1, CMAS, CMPK1, CMTM5, CMTM8, CNKSR2, CNN3, CNNM1, CNOT10, CNOT8, CNTN4, CNTN5, CNTN6, COG5, COL11A1, COL11A2, COL13A1, COL22A1, COL2A1, COL4A3, COL6A3, COLEC11, COPA, COPE, COPS7B, CORO1A, COTL1, COX10, COX18, CPA5, CPA6, CPAP, CPEB2, CPEB4, CPLANE1, CPNE1, CPPED1, CR2, CRBN, CREBBP, CRELD2, CREM, CRHR2, CRLF2, CRLF3, CRLS1, CRPPA, CRTAC1, CRYZ, CSAD, CSDE1, CSF1R, CSF2RA, CSF3, CSF3R, CSMD1, CSMD3, CSNK1A1, CSNK1G1, CSNK1G3, CSNK2A1, CSPP1, CSTPP1, CTDP1, CTDSPL2, CTH, CTLA4, CTNNA1, CTNNAL1, CTNND1, CTRC, CTSE, CTSS, CTTN, CUL3, CUL9, CUX1, CXADR, CYBB, CYP11A1, CYP26B1, CYP2A6, CYP2C18, CYP2C8, CYP39A1, CYP3A43, CYP4A22, CYP4F2, CYRIB, DAAM1, DAGLB, DAP3, DAXX, DCAF10, DCAF6, DCDC1, DCLRE1C, DCN, DCP1A, DCP2, DCST1, DCTN1, DDB2, DDO, DDOST, DDX11, DDX19B, DDX20, DDX24, DDX3X, DDX4, DDX47, DENND10, DENND1B, DENND2B, DENND3, DENND4C, DENND5A, DEPDC1, DEPDC1B, DEPDC4, DEPDC5, DET1, DGCR6L, DGKG, DGKH, DGKI, DHX32, DHX34, DIAPH3, DIO1, DIS3L, DISC1, DKK3, DLG1, DLG2, DLG5, DMAC2, DMD, DMP1, DMXL1, DNAAF4, DNAH14, DNAH5, DNAI4, DNAJA1, DNAJA3, DNAJB5, DNAJB6, DNAJC1, DNAJC27, DNAJC3, DNAL1, DNASE1L3, DNM1L, DNMBP, DNMT3B, DOCK2, DOCK5, DOLPP1, DONSON, DPH3, DPH5, DPP8, DPP9, DPY19L2, DRC4, DRC8, DSN1, DST, DTL, DTNA, DTNB, DTNBP1, DTX3L, DUSP10, DUSP16, DUSP6, DYNC1LI2, DYNC2I1, DYRK3, DYSF, E2F7, EAF1, EAF2, ECD, ECHDC1, ECM1, EDEM2, EDIL3, EDN2, EDNRA, EED, EFCAB5, EFCAB6, EFS, EFTUD2, EGF, EGFLAM, EHBP1, EHD2, EI24, EIF2AK1, EIF2AK2, EIF2AK4, EIF2B3, EIF3F, EIF3J, EIF4A2, EIF4B, EIF4G3, ELAC2, ELAPOR2, ELMOD1, ELOVL1, ELOVL4, ELP2, ELP3, EML2, EML4, EMX2, ENGASE, ENO1, ENOPH1, ENOSF1, ENOX1, ENSA, ENTPD1, ENTREP1, EPB41L1, EPB41L2, EPB41L3, EPB42, EPDR1, EPGN, EPHA4, EPHA6, EPN1, EPRS1, EPS8, EPS8L2, EPS8L3, ERAP1, ERC1, ERCC1, ERCC5, ERCC6, ERG, ERP29, ESM1, ESPL1, ESR1, ESR2, ESRP1, ESRP2, ESRRA, ESRRG, ETFA, ETFDH, ETNK2, ETV1, ETV7, EXD2, EXD3, EXOC5, EXOC6, EXOC7, EYA1, EZH1, EZH2, F13A1, F3, FAM13A, FAM161A, FAM47E, FAM86B1, FAM86B2, FANCA, FANCM, FASTK, FASTKD3, FBLN2, FBLN7, FBXL13, FBXO11, FBXO24, FBXO28, FBXO38, FBXO4, FBXO44, FBXO7, FBXW10, FBXW11, FBXW12, FBXW2, FCAMR, FCAR, FCGR1A, FCHO2, FCN2, FCRL2, FCRL3, FCRL4, FCRL5, FCRL6, FCRLA, FDFT1, FES, FETUB, FGB, FGD6, FGF13, FGF20, FGF5, FGFR3, FGG, FGGY, FKBP14, FKBP15, FKBP1A, FKBP5, FLII, FLNB, FLT4, FMO1, FMO2, FMO5, FN1, FNDC3A, FNTA, FNTB, FOLH1, FOS, FOSB, FOXJ3, FOXM1, FOXN4, FOXO3, FOXP2, FOXR1, FRMD8, FRMPD2, FSD2, FSHR, FSTL1, FSTL5, FTO, FUBP3, FUT8, FXR1, FYB1, FYB2, FYN, FYRD1, G2E3, G6PC2, G6PC3, GAB1, GAB3, GABARAPL2, GABPB2, GABRB2, GABRE, GALC, GALNS, GALNT10, GALNT13, GALNT14, GAP43, GAPVD1, GASK1A, GBA1, GCH1, GCOM1, GDPD2, GFM2, GGA3, GGCT, GHR, GHRHR, GHRL, GIGYF2, GIN1, GINS3, GK, GKAP1, GLB1L, GLB1L3, GLE1, GLI1, GLI2, GLIS3, GLMN, GLS2, GLYCTK, GLYR1, GNAS, GNE, GOLGB1, GOLIM4, GOLM2, GOLPH3L, GOT1, GP2, GPHN, GPR107, GPR155, GPR157, GPR180, GPRC6A, GPX6, GRAMD4, GRAP2, GREB1L, GRID1, GRID2, GRIK1, GRK5, GRM1, GRM3, GRM4, GRPEL2, GSDMB, GSDME, GSTA4, GSTO2, GSTZ1, GTF2A1L, GTF2H1, GTF2H3, GTF2H4, GTPBP10, GTPBP8, GTSE1, GYG1, GYPA, GZF1, H2AZ2, HACL1, HAO2, HAPLN3, HARS2, HAT1, HAUS4, HBS1L, HCLS1, HDAC1, HDAC10, HDAC6, HDAC9, HDC, HDDC2, HDGFL2, HDLBP, HDX, HEATR1, HECW2, HELLS, HELQ, HEPH, HERC3, HERC4, HERC6, HFE, HFM1, HHAT, HIF1A, HIRA, HIRIP3, HIVEP1, HIVEP3, HLA-DQB1, HLA-G, HMBS, HMCN1, HMGCR, HMGCS2, HNRNPA1, HNRNPD, HNRNPM, HNRNPUL1, HPS1, HPS3, HPSE2, HRH4, HSD17B14, HSF4, HSP90AA1, HSPA12B, HSPA13, HSPH1, HTR2A, HTR3A, HTR4, HTR7, HTRA2, HYAL1, HYCC1, HYDIN, HYOU1, IAH1, IBTK, ICOSLG, IDH3A, IDI1, IFI16, IFI44, IFI44L, IFT122, IFT46, IFT52, IFTAP, IGF1R, IGF2BP2, IGF2BP3, IGFBP1, IGSF22, IKBKB, IKBKE, IKZF1, IKZF2, IKZF3, IL11RA, IL12RB2, IL17RE, IL18R1, IL18RAP, IL20RB, IL22RA2, IL23R, IL24, IL2RA, IL2RG, IL31RA, IL32, IL33, IL5RA, IL6, IL6R, IL7, ILRUN, IMMT, IMPG2, ING3, ING4, INPP5B, INSC, INSIG1, INSIG2, INSR, INTS11, INTS4, IPO11, IQCB1, IQCK, IQGAP2, IQGAP3, IQUB, IRAG1, IRAG2, IRAK1, IRAK3, IRAK4, IRF3, IRF9, ISCU, ISOC2, ITCH, ITGA10, ITGA5, ITGA7, ITGAE, ITGAL, ITGAM, ITGB2, ITGB4, ITGBL1, ITM2A, ITPK1, ITPR2, ITPRID2, ITSN1, ITSN2, IWS1, JAKMIP2, JAM2, JAM3, JARID2, JCAD, JMJD1C, JMJD7-PLA2G4B, KANK4, KARS1, KATNA1, KATNAL2, KBTBD3, KCNAB1, KCNK2, KCNK7, KCNMA1, KCNQ2, KCNQ5, KCNT2, KCTD10, KCTD17, KCTD20, KCTD7, KDELR2, KDM3A, KDM3B, KDM4C, KDM5D, KDM6A, KEAP1, KHDC4, KIAA0319, KIAA0319L, KIAA1191, KIAA1614, KIF14, KIF16B, KIF21A, KIF23, KIF27, KIF2C, KIF6, KIFAP3, KIFC3, KIR3DL1, KIRREL2, KIRREL3, KLC4, KLF6, KLHDC1, KLHDC10, KLHDC2, KLHDC4, KLHL1, KLHL12, KLHL2, KLHL20, KLHL32, KLHL5, KLHL6, KLHL8, KLK4, KLK6, KLK7, KLK9, KLKB1, KLRC1, KLRD1, KLRF1, KPNA6, KRIT1, KRR1, KRT23, KRT72, KY, LAMA3, LAMB3, LAP3, LARP1B, LARP4, LARS1, LASP1, LCA5L, LCK, LCORL, LCTL, LDB2, LDB3, LDHA, LDLR, LDLRAD3, LEF1, LETMD1, LGMN, LIAS, LIG1, LILRB5, LIMK2, LIPC, LIPG, LIPI, LMAN1L, LMBR1, LMO7, LOXL2, LRCH1, LRP12, LRP8, LRPPRC, LRRC23, LRRC28, LRRC34, LRRC36, LRRC37A3, LRRCC1, LRRFIP1, LRRFIP2, LRRIQ1, LSM14B, LSR, LTA4H, LTBP1, LTBP4, LUZP4, LY9, LYPLAL1, LYRM1, LYRM4, LYST, LZTFL1, MACF1, MADD, MAEA, MAEL, MAGED2, MAGI1, MAGI2, MAGIX, MANSC1, MAP2, MAP2K7, MAP3K10, MAP3K7, MAP3K9, MAP4, MAP4K1, MAP7D2, MAP9, MAPK12, MAPK3, MAPKAP1, MAPKBP1, MAPRE2, MAPT, MARK1, MARK2, MASP1, MAST2, MAST4, MASTL, MATN2, MATR3, MAVS, MAZ, MBD1, MBIP, MBOAT7, MBP, MCC, MCCC1, MCCC2, MCF2, MCOLN3, MCTP1, MDC1, MDM2, ME1, MECOM, MED16, MED20, MED23, MED27, MED6, MEF2C, MEGF8, MEI1, MEMO1, MEOX1, METAP1, METAP2, METTL1, METTL27, METTL6, METTL8, MFAP3, MFAP4, MFGE8, MFSD1, MFSD8, MGA, MGLL, MGRN1, MGST2, MIB2, MID1, MINDY1, MINDY3, MINK1, MKI67, MLF1, MLH1, MLPH, MMP19, MMRN1, MMRN2, MNAT1, MOG, MOGS, MON1A, MON1B, MORN4, MOV10L1, MPDZ, MPHOSPH9, MPI, MPP4, MPV17, MPZL1, MR1, MRAP2, MRE11, MRPL11, MRPL13, MRPL22, MRPL33, MRPL43, MRPL47, MRPS5, MS4A13, MS4A14, MS4A3, MS4A4A, MSH2, MSL3, MSMB, MSR1, MSRB3, MTF2, MTFR1, MTHFD2, MTM1, MTMR1, MTMR11, MTMR12, MTNAP1, MTO1, MTR, MTRF1L, MTRR, MTX3, MUC1, MUC15, MUC4, MUSK, MUTYH, MX2, MXD1, MXD3, MYB, MYBPC1, MYH13, MYLK, MYLK3, MYNN, MYO18B, MYO1B, MYO3A, MYO3B, MYO5A, MYO5C, MYO9A, MYOM1, MYPN, MYRIP, MYT1, NAA25, NAA30, NAALAD2, NAALADL2, NAP1L1, NARF, NASP, NAV2, NAV3, NBEA, NBPF14, NBPF9, NCAPD2, NCAPG2, NCF2, NCK2, NCOA1, NCOA4, NCOA7, NCR1, NDRG2, NDUFS1, NDUFV3, NEB, NECAP2, NEDD4L, NEIL3, NEK1, NEK10, NEK11, NEK4, NEK6, NELL1, NELL2, NEXN, NF1, NF2, NFASC, NFATC1, NFATC3, NFIA, NFIB, NFIX, NFYC, NGLY1, NHLRC3, NHP2, NHSL2, NIBAN3, NIN, NINL, NIPA2, NIT2, NKAIN2, NLRC4, NLRC5, NLRP1, NLRP11, NLRP2, NLRP3, NME6, NMNAT3, NMT2, NMU, NOD2, NOL10, NOL4, NOL6, NOTCH3, NOTCH4, NPAS3, NPAS4, NPHS1, NPHS2, NPL, NPM1, NPRL3, NPSR1, NPTN, NR1H2, NR1H4, NR1I3, NR3C1, NR3C2, NR5A2, NRAP, NRBF2, NRG1, NRP1, NRP2, NRXN1, NSD3, NTN4, NTNG1, NTRK3, NUBP1, NUDC, NUDT13, NUDT7, NUFIP2, NUMA1, NUMB, NUP54, NUP62CL, NUP85, NUP98, NVL, OASL, OAT, OBSL1, OCA2, OCIAD1, OCRL, ODF2L, OFD1, OGA, OGG1, OGT, OIT3, OLR1, OPA1, OPN3, OSBP2, OSBPL10, OSBPL2, OSBPL6, OXR1, P2RX2, P4HA1, PA2G4, PACRGL, PAF1, PAIP1, PALLD, PALM2AKAP2, PAM, PAMR1, PAN3, PAPOLG, PAPPA, PARD3, PARD3B, PARP15, PATE2, PATE4, PAX5, PAX8, PBX1, PBX3, PCBP2, PCCA, PCDH11X, PCDH15, PCDH9, PCK2, PCM1, PCMTD1, PCOLCE, PCSK7, PDE4B, PDE8A, PDE8B, PDE9A, PDGFRA, PDK1, PDLIM2, PDLIM5, PDPR, PDXDC1, PEG3, PELI3, PER1, PER2, PEX1, PEX19, PEX5, PEX5L, PFAS, PFDN1, PFKFB4, PFKM, PGAM1, PGAP1, PGAP2, PGM3, PGR, PGRMC1, PHC1, PHEX, PHF14, PHF20L1, PHF6, PHF8, PHLPP2, PHTF2, PI4KB, PIAS2, PICALM, PIGA, PIGG, PIGT, PIK3C2A, PIK3R3, PIK3R5, PILRA, PIP5K1A, PITPNB, PITX2, PKD1L2, PKD2, PKNOX1, PKNOX2, PKP2, PKP4, PLA1A, PLA2G2D, PLA2G6, PLA2G7, PLAG1, PLAT, PLAUR, PLD5, PLEKHA5, PLEKHB2, PLEKHH3, PLEKHM1, PLEKHN1, PLK3, PLSCR1, PLXDC2, PLXNB3, PML, PMP2, PMS1, PMS2, PNPLA4, PNPO, POLA2, POLD3, POLDIP3, POLH, POLK, POLL, POLM, POLR2B, POLR3D, POLR3E, POMGNT1, POMT1, POP5, POSTN, POU2F1, PPA2, PPARA, PPARG, PPEF1, PPFIA2, PPFIA3, PPFIBP1, PPFIBP2, PPIL6, PPIP5K2, PPM1B, PPM1E, PPM1M, PPOX, PPP1R12A, PPP1R16B, PPP1R8, PPP1R9A, PPP2R3A, PPP2R5C, PPP3CA, PPP3CC, PPP6C, PPT2, PRC1, PRDM15, PRDM2, PRDM5, PRDM7, PRKAB2, PRKACB, PRKCG, PRKCQ, PRKDC, PRKN, PRKRIP1, PRLR, PRMT2, PRMT3, PRMT5, PRMT7, PRPF3, PRR5, PRR5-ARHGAP8, PRR5L, PRRX1, PSG1, PSG11, PSG6, PSG8, PSG9, PSMA2, PSMA5, PSMB9, PSMC2, PSMC6, PSMD5, PSMD6, PSMG1, PTCD3, PTCH1, PTER, PTGES3, PTGR2, PTK2, PTP4A2, PTPN12, PTPN14, PTPN23, PTPN3, PTPN6, PTPN7, PTPRB, PTPRC, PTPRD, PTPRE, PTPRK, PTPRS, PUF60, PUS7L, PXK, PXMP4, PYCR2, QPCTL, RAB11FIP1, RAB18, RAB1A, RAB28, RAB3IP, RAB5B, RAB5C, RABEP1, RABEP2, RABEPK, RABL2A, RAD1, RAD18, RAD23A, RAD51C, RAD54L2, RADIL, RAF1, RAI14, RALB, RALGPS2, RALYL, RANBP10, RANBP3, RAP1B, RAPGEF3, RAPGEF6, RARG, RASGRP1, RASSF6, RAX, RB1, RBCK1, RBIS, RBM10, RBM11, RBM14, RBM23, RBM25, RBM42, RBM47, RBM6, RBMS2, RBMS3, RBMX, RBPJ, RCAN3, RCBTB2, RCHY1, RCL1, RCN2, RD3, RDH11, RDH16, RDM1, REEP5, REG3G, RESP18, REXO4, RFC2, RGS12, RGS20, RGS3, RGS4, RHAG, RHCE, RHEBL1, RHOBTB1, RIC3, RIF1, RIMS1, RIMS2, RIOX2, RIT1, RLIG1, RMC1, RMND5B, RNF130, RNF135, RNF14, RNF166, RNF168, RNF180, RNF43, RNFT1, RNGTT, RO60, ROBO3, RPAP1, RPGR, RPGRIP1L, RPH3A, RPH3AL, RPL10, RPN2, RPP40, RPS6KB1, RPS6KC1, RPUSD1, RRAGD, RREB1, RRM1, RRN3, RSPH10B2, RSPH9, RSPO1, RSPO2, RSRC1, RTN3, RTN4, RUFY2, RUMY4, RUNDC3B, RUNX1, RUSC1, RUVBL1, RYR2, SACK1A, SAE1, SAFB, SALL2, SALL4, SAMD4A, SARDH, SARS2, SCAI, SCARA5, SCARB1, SCEL, SCFD1, SCG3, SCIN, SCLT1, SCML4, SCN11A, SCN5A, SCP2, SCRN1, SCRN3, SCUBE2, SCYL2, SCYL3, SDAD1, SDC4, SDHC, SDR16C5, SEC14L2, SEC14L3, SEC16B, SEC23A, SEC24B, SEC31A, SEC31B, SEC61A2, SEL1L2, SELENBP1, SEMA5B, SEMA6A, SEMA6C, SENP5, SENP6, SENP7, SEPHS1, SERGEF, SERHL2, SERPINB11, SERPING1, SESN3, SEZ6L, SFI1, SGCB, SGCZ, SGMS1, SH2D3A, SH2D4A, SH2D5, SH3GLB1, SHARPIN, SHBG, SHF, SHKBP1, SHMT1, SHOC2, SIGLEC1, SIGLEC10, SIGLEC11, SIGLEC6, SIGLEC8, SIK3, SIPA1L1, SIRPG, SIRT1, SIRT5, SIRT6, SIVA1, SKA3, SKIC3, SLA, SLAIN1, SLAMF6, SLAMF7, SLAMF9, SLC11A1, SLC13A3, SLC13A5, SLC14A1, SLC15A4, SLC17A3, SLC19A2, SLC22A12, SLC22A3, SLC22A8, SLC24A1, SLC24A5, SLC25A12, SLC25A13, SLC25A25, SLC25A26, SLC25A3, SLC25A30, SLC25A45, SLC26A3, SLC26A5, SLC26A6, SLC26A7, SLC29A1, SLC29A2, SLC2A14, SLC2A2, SLC2A6, SLC2A8, SLC30A5, SLC30A6, SLC35A1, SLC35B2, SLC35B3, SLC37A3, SLC38A9, SLC39A6, SLC44A3, SLC45A2, SLC47A1, SLC4A7, SLC5A7, SLC66A1, SLC66A2, SLC6A15, SLC6A5, SLC6A9, SLC7A10, SLC7A6, SLC7A8, SLC9A1, SLC9A8, SLC9A9, SLCO1A2, SLCO1C1, SLCO2A1, SLCO5A1, SLMAP, SLTM, SMAD1, SMAP1, SMARCA1, SMN2, SMPD1, SMTN, SMURF2, SMYD2, SNAP23, SNAP47, SNAP91, SNAPC3, SNCA, SNCAIP, SNRK, SNRNP27, SNRPN, SNURF, SNX15, SNX16, SNX3, SNX4, SOAT1, SOD2, SON, SORBS1, SORBS2, SORD, SOX5, SOX6, SP140, SP140L, SPAG11A, SPAG11B, SPAG6, SPATA13, SPATA2, SPATA20, SPATA31G1, SPATA6, SPATA9, SPATS2L, SPG11, SPHK2, SPHKAP, SPMAP2, SPNS1, SPNS3, SPO11, SPOCD1, SPOCK3, SPP1, SPRED2, SRP54, SRPX, SRRM1, SS18, SSBP2, SSBP3, SSH1, SSX2IP, SSX5, ST3GAL3, ST3GAL6, ST6GAL1, ST6GALNAC3, ST6GALNAC6, ST7, ST7L, ST8SIA6, STAG2, STARD4, STARD8, STAT1, STEAP4, STEEP1, STK11IP, STK24, STK35, STK38L, STK4, STMN4, STON1-GTF2A1L, STOX1, STRAP, STRC, STT3A, STX16, STX3, STX5, STXBP2, STYXL1, SUFU, SULF1, SUMF2, SUMO1, SUSD4, SUV39H2, SV2B, SYCP1, SYK, SYN3, SYNE1, SYNGAP1, SYNGR2, SYNPR, SYNRG, SYPL2, SYT11, SYT15, SYT9, SYTL1, TACC1, TACC3, TAF11, TAF1B, TAF7L, TAL1, TAPBP, TARDBP, TARS1, TAS1R1, TBC1D15, TBC1D21, TBC1D24, TBC1D25, TBC1D4, TBC1D7, TBCCD1, TBL1X, TBP, TBX5, TBXAS1, TCF12, TCF4, TCF7L2, TCIRG1, TCOF1, TCP1, TCP11, TDG, TDP1, TDRD1, TDRD5, TDRD7, TEAD1, TECRL, TEK, TENT2, TEP1, TESK1, TESK2, TEX10, TEX14, TFB2M, TFDP1, TG, TGFB2, TGFBR1, TGM2, TGM4, TGS1, THAP6, THNSL2, THOC7, THSD1, THTPA, TIAM1, TIMD4, TJP2, TLE4, TLR4, TM2D3, TM4SF19, TM6SF1, TMC1, TMC2, TMC5, TMEM108, TMEM117, TMEM130, TMEM143, TMEM161B, TMEM168, TMEM202, TMEM39B, TMEM44, TMEM64, TMEM87B, TMOD2, TMPO, TMTC2, TMX3, TNFRSF10C, TNFRSF14, TNFRSF1A, TNFRSF8, TNIK, TNIP1, TNK1, TNN, TNNT2, TNNT3, TNPO1, TNPO3, TNRC6B, TOGARAM1, TOGARAM2, TOLLIP, TOM1L1, TOM1L2, TOMM20L, TOP3A, TOP6BL, TOR2A, TP53, TP53I3, TP63, TP73, TPD52L1, TPH1, TPM1, TPM3, TPO, TPRG1L, TPST1, TPTE, TPTE2, TRAF3, TRAP1, TRAPPC6B, TRAT1, TREML1, TRIM35, TRIM36, TRIM39, TRIM55, TRIM6, TRIM6-TRIM34, TRIM68, TRIM69, TRIT1, TRMT6, TRMT61B, TRO, TRPC3, TRPC4, TRPC4AP, TRPC7, TRPM1, TRPM3, TRPM4, TRPV4, TSC2, TSC22D2, TSLIG3A, TSLIG3C, TSN, TSNAXIP1, TSPAN11, TSPAN3, TSPO2, TTBK2, TTC16, TTC23L, TTC3, TTC31, TTC38, TTC7A, TTC8, TTF1, TTLL1, TTLL3, TTLL7, TTLL9, TTN, TUBA1A, TUBB3, TUBB8, TUBE1, TUBG2, TUBGCP2, TULP3, TULP4, TUSC3, TUT4, TUT7, TWF2, TXNDC15, TYMP, TYW1B, TYW3, UBASH3A, UBE2A, UBE2E2, UBE2K, UBE2L3, UBE2W, UBP1, UBR7, UBTF, UBXN4, UBXN6, UBXN7, UCHL5, UCK1, UCK2, UCP2, UEVLD, UGDH, UGGT2, UGT2A1, UGT3A1, UGT3A2, UHMK1, UMODL1, UPB1, UPP1, UQCRC2, URGCP, USE1, USH1C, USHBP1, USP14, USP19, USP2, USP28, USP3, USP33, USP37, USP39, USP45, USP48, USP54, USPL1, VAMP7, VAPB, VARS2, VAV1, VCAN, VCL, VEGFA, VHL, VIM, VIRMA, VIT, VLDLR, VPS26A, VPS26C, VPS37A, VPS4B, VRK2, VRK3, VSX1, VTA1, VWA3B, VWC2L, VXN, WARS1, WDFY2, WDHD1, WDR12, WDR18, WDR19, WDR25, WDR31, WDR35, WDR37, WDR41, WDR44, WDR45, WDR47, WDR48, WDR77, WDR86, WDSUB1, WFDC3, WIPI2, WNK1, WRN, WSCD1, WT1, WWOX, XBP1, XIAP, XIRP1, XIRP2, XKRX, XPC, XPOT, XRN2, YAF2, YJEFN3, YKT6, YME1L1, ZAN, ZBP1, ZBTB24, ZBTB35, ZC3H11D, ZC3H14, ZC3HC1, ZC4H2, ZCCHC7, ZCCHC8, ZCWPW1, ZDHHC13, ZDHHC15, ZDHHC16, ZDHHC20, ZDHHC3, ZDHHC5, ZEB1, ZEB2, ZFAND1, ZFAT, ZFP64, ZFY, ZFYVE19, ZHX1, ZIK1, ZIM2, ZKSCAN3, ZKSCAN5, ZMAT4, ZMIZ1, ZMYM5, ZMYM6, ZMYND12, ZMYND8, ZNF135, ZNF138, ZNF180, ZNF2, ZNF211, ZNF256, ZNF268, ZNF28, ZNF280C, ZNF280D, ZNF302, ZNF337, ZNF33B, ZNF34, ZNF365, ZNF385A, ZNF410, ZNF415, ZNF426, ZNF43, ZNF480, ZNF517, ZNF541, ZNF548, ZNF551, ZNF568, ZNF570, ZNF573, ZNF586, ZNF608, ZNF611, ZNF618, ZNF619, ZNF638, ZNF681, ZNF683, ZNF7, ZNF721, ZNF74, ZNF772, ZNF778, ZNF791, ZNF821, ZNF827, ZNF90, ZNF91, ZNF92, ZSCAN23, ZUP1, ZYG11A, ZZZ3
Column: CAM4-8-7372-s007.xlsx-ESE_frame_gene_expression_summa-gene_symbol_harboring_nonsense_variant
Caption: accumulate. Details of the lower‐tail probabilities of each nonsense variant are shown in Table **S5**  Click here for additional data file

Genes (414): AADACL2, ABCC6, ABI1, ABI2, ACOT8, ACSF2, ADHFE1, AKIP1, ALCAM, ALDH16A1, AMOTL1, AMZ1, ANKHD1, ANKRD17, ANLN, APAF1, APLP2, APMAP, APP, APTX, ARAP1, ARB2A, ARHGAP10, ARHGAP12, ARHGAP17, ARHGAP39, ARHGAP5, ARHGEF10, ARID1B, ARL13B, ASAH1, ASL, ASPDH, ASPH, ASPM, ASXL1, ATG4D, ATP13A2, ATP6V1C2, ATP7B, ATP9B, ATPSCKMT, ATXN2L, BAG4, BAG6, BAZ2B, BCAS3, BCHE, BCL2L13, BCL2L15, BCLAF1, BECN1, BLZF1, BORA, BRPF1, BSPRY, BTN3A3, BTRC, C1orf116, C5orf34, CADM1, CALML4, CAMLG, CAST, CCDC125, CCDC25, CCDC57, CCNYL1, CD33, CD44, CDC45, CDCA7L, CDHR5, CDK20, CDK5RAP2, CEACAM1, CEP164, CEP170, CEP192, CEP95, CHD3, CHEK2, CHN1, CIAO2A, CLCN2, CLEC7A, CLTCL1, CMTM7, CNOT4, COA8, COL6A3, CPNE1, CRYZ, CSAD, CSPP1, CTDP1, CTNND1, CTTN, DCAF10, DENND2B, DEPDC1, DLG1, DMAC2, DMXL1, DNAJC10, DOK1, DPH3, DPH5, DROSHA, DSN1, DSTYK, EAF2, EFCAB14, EIF2AK4, EIF4G2, EMC4, EPB41L3, ESPL1, ESRP1, ETV7, EZH2, FAM13A, FAM13B, FAM221A, FANCA, FAS, FBLN7, FBXL4, FBXO21, FBXO22, FBXO25, FBXO38, FN1, FOXJ3, FYB1, GFM2, GGCT, GIPC1, GLMN, GLYR1, GNAS, GOLGA4, GOLT1B, GP2, GSE1, GSTM1, HACL1, HDAC10, HDAC7, HDAC9, HDDC2, HIRIP3, HLA-DMB, HMMR, HNRNPAB, HNRNPD, HNRNPR, HPS1, HPS3, HSD17B1, HSF4, HTRA2, IFI44L, IFT122, IGF2BP2, IKBKB, IL20RA, IL7R, ILK, ILRUN, ISOC2, ITPRID2, KATNA1, KIF16B, KIR2DL4, KLK8, LAMB3, LARS1, LEF1, LETMD1, LIN9, LMBR1, LRCH3, LRIF1, LSR, LTAP1, LZTFL1, MAD1L1, MADCAM1, MADD, MAEL, MAPKAP1, MARCHF7, MARF1, MARK1, MBD1, MCCC1, MCCC2, MDC1, MED15, MEGF8, MELK, MEST, METTL25B, METTL8, MGLL, MGRN1, MKI67, MLH1, MLX, MMS19, MON1A, MPHOSPH9, MR1, MS4A7, MST1R, MTMR14, MTRR, MUC15, MVK, NCOA2, NDUFB6, NEK11, NGLY1, NIN, NME6, NPHP4, NPL, NR1H3, NRSN2, NSMF, NTPCR, NUDT22, NUMB, NUP85, OARD1, OGFOD2, OSBP2, OSBPL3, PABPC4, PACSIN2, PALM, PALM2AKAP2, PAN3, PAOX, PARD3, PARL, PARPBP, PATL1, PAX8, PBX3, PEX19, PFDN1, PFKM, PGAP2, PHF14, PI4KB, PIGQ, PIGU, PILRA, PIP5K1A, PITX2, PLA2G6, PLCB1, PLEKHA4, PLOD2, PML, POC1A, POLB, POLR3H, POMT1, POP5, PPHLN1, PPM1M, PPP1R7, PPP2R5D, PPP6R3, PRKAB2, PRR5, PRRX1, PSMA5, PSMG1, PTPN3, PUF60, PUM2, PXDN, PYHIN1, QTMAN, RAB11FIP1, RAB17, RAB3IP, RAD1, RAF1, RAP1GDS1, RBM27, RBM4, RBPJ, RDM1, RGR, RGS12, RIN3, RIPK2, RLIG1, RNF135, RNF2, RPS6KC1, RRN3, RSRC2, RSU1, SAMD4A, SBF1, SCAMP3, SCUBE2, SENP7, SEPTIN10, SFI1, SHARPIN, SHLD2, SKA3, SLC29A3, SLC2A6, SLC39A9, SLC4A5, SLC4A7, SLC5A11, SLC66A1, SLC66A2, SLTM, SMAD1, SMPD4, SMYD2, SNAP23, SNX25, SNX7, SORBS1, SOX6, SPECC1, SPNS1, SRCAP, ST7, ST7L, STARD3NL, STARD4, STRAP, STRN3, STX16, STYXL1, SYNE4, SYNGR2, TARS3, TBC1D31, TCEA2, TCF7L2, TCOF1, TEDC1, TEP1, TERF1, TFAM, TFEC, THOC6, THYN1, TIA1, TLK2, TMC6, TMEM139, TMEM14B, TMEM168, TMEM40, TMEM62, TOP3A, TOP6BL, TP53I3, TPK1, TRMT1, TRPV4, TULP3, TULP4, TXK, TXNRD1, UBE2F, UBE2Q2, UBOX5, UBP1, UBQLN1, UNC93A, URI1, USH1C, USP4, USP8, VCAN, VHL, WAC, WDSUB1, WNK4, XPNPEP1, XRRA1, YAP1, ZBP1, ZBTB35, ZCCHC7, ZDHHC16, ZDHHC20, ZFAND1, ZFP69B, ZHX1, ZMIZ1, ZMIZ2, ZMYM5, ZMYND11, ZNF207, ZNF317, ZNF384, ZNF618, ZNF76
Column: CAM4-8-7372-s005.xlsx-All_validated_ese_Seq_ks_Motif-Unnamed_4
Caption: this validation step. Details of the 646 ESE‐disrupting variants obtained are shown in Table **S3**  Click here for additional data file

Paper: PMC6885893
